Gene lists read by software from the paper's tables and supplementary files (Rummagene). Names were converted to human gene symbols, whatever the organism studied; row order is not kept.

Genes (14): CD80, CD44, LAG3, CD19, TBX21, CD24, CD14, CXCR3, PTPRC, IL10, SELL, CD274, PDCD1, CD163
Column: mmc1.pdf-4-Marker; mmc2.pdf-48-Marker

Paper: PMC11970329
